Source: Rummagene, which extracts columns of genes from supplementary tables. Genes are given as human symbols even where the study used another organism, and not in the table's order.

Genes (22): COQ5, SGPL1, UQCC5, RAB21, RAB8A, COX15, PNKD, KPNB1, CEPT1, FAF2, TNPO1, MAGT1, AXL, PEX3, RNF5, GCN1, MICOS13, RFC3, IPO9, AIFM1, CSE1L, AUP1
Column: 12964_2024_Article_1935.nxml-Table_1-Unnamed_0

Genes (60): RAB34, AUP1, CDIPT, RNF5, CDS2, SGPL1, RAB32, FADS2, UQCC5, COX15, SLC1A4, RHOA, MGST3, TNPO1, CEPT1, ARF5, GCN1, IPO9, APOL2, ADRM1, RAB21, RAB8A, SFXN3, MIB1, SPRY4, SPATA19, AAR2, HACD2, TOMM22, RHOT2, MXRA7, SELENOI, TFRC, PNKD, AXL, FLOT1, POLDIP3, DRG1, CSE1L, XPO1, C6orf58, MAGT1, SCD5, KPNB1, AIFM1, YIF1A, CDC42, PEX3, RAB10, ESYT1, XPOT, PHGDH, FAF2, OSTC, RFC3, COQ5, DPM3, EMD, ASPH, MICOS13
Column: 12964_2024_1935_MOESM1_ESM.docx-0-Unnamed_0

Paper: PMC11658327
